Paper: PMC13763143
Gene lists read by software from the paper's tables and supplementary files (Rummagene). Names were converted to human gene symbols, whatever the organism studied; row order is not kept.

Column: v1.xml-Table_1-Nearby_Gene
Genes (11): MOB3B, HLA-DQB2, SPATA2, ERGIC1, SCFD1, VWA7, VARS1, TBK1, WHAMM, SLC9A8, C9orf72
